Gene lists read by software from the paper's tables and supplementary files (Rummagene). Names were converted to human gene symbols, whatever the organism studied; row order is not kept.

Genes (21): ADAMTS4, CCN2, COL1A1, COL4A1, COL6A2, FN1, GAPDH, LOX, LOXL2, LOXL3, LOXL4, MMP1, MMP14, MMP2, MMP9, MYOC, SERPINE1, SPARC, TGM2, TIMP1, TIMP2
Column: 41598_2020_72779_MOESM1_ESM.docx-1-GENE
Caption: or topographical differences in collagen IV observed between groups (VehM and GIM) (Supplementary Fig. **S1**)  Supplementary information

Paper: PMC7518434
